Paper: PMC5628484
Gene lists read by software from the paper's tables and supplementary files (Rummagene). Names were converted to human gene symbols, whatever the organism studied; row order is not kept.

Column: 12935_2017_459_MOESM2_ESM.xlsx-Differential_Data-Unnamed_7
Caption: of 540 DEGs were identified, including 175 up-regulated genes and 365 down-regulated genes (Fig. **2**)  Additional file 2. The differentially expressed genes (DEGs) between common U87 cells and PHF20 knockdown U87 cells
Genes (513): ABCA1 ABCC3 ABHD10 ABHD13 ABHD3 ABI3BP ABITRAM ACBD3 ACTR10 ADAM19 ADIPOR1 ADTRP AGFG1 AGPS AK3 AKAP12 AKIRIN2 ALDH2 ALDH3A2 ALG10B AMMECR1 AMPH ANGPTL2 ANK1 ANKZF1 AP3M1 APH1A APOBEC3B APOLD1 ARCN1 ARFIP2 ARFRP1 ARID3A ARL1 ARL5A ARMC8 ARMCX2 ARTN ASAP2 ASH2L ATF3 ATP6V0D1 ATPAF1 ATPSCKMT ATXN2L B3GALNT2 BAG2 BAG5 BBOF1 BCAT1 BEST1 BHMT2 BIRC2 BIRC5 BLMH BLOC1S6 BMAL2 BMP1 BMPER BMPR1B BMPR2 BROX C11orf58 C4orf46 C6orf62 CAMK2G CAMSAP2 CANT1 CAP1 CARNMT1 CBFB CBLL1 CBR4 CBX5 CCDC169-SOHLH2 CCDC74B CCDC82 CCL3 CCNDBP1 CDC14A CDK1 CDS1 CEMIP2 CENPA CFAP299 CFAP97 CH25H CHAMP1 CHEK1 CHTF8 CIP2A CLDN14 CLDND1 CLIC2 CNN1 COL1A1 COL1A2 COL4A5 COL4A6 COL5A1 COL6A1 COMMD10 COQ5 COX6A1 CPED1 CREB1 CREBZF CRYGS CSF3 CSNK1D CSNK2A2 CUL2 CXADR CYB5D1 CYLD DBF4 DBT DDX3Y DENND10 DENND5B DET1 DEXI DICER1 DLST DNAJA2 DNAJC14 DNAL1 DOCK5 DPCD DRC3 DUS4L DVL3 EBAG9 ECE2 EGLN2 EID1 EIF2AK3 EIF4EBP2 ELOVL4 ELOVL6 ENPP5 EPB41L2 EPDR1 ERCC4 EREG ERLIN1 ERP44 ETNK1 EVI2A F2RL2 FADD FAM120B FAM13A FAM167A FAM168B FAM222B FAM241A FAM3C FAM86B1 FAM86B2 FBXL17 FBXO21 FBXO36 FEN1 FER FGF13 FIRRM FKTN FMN2 FN3KRP FNDC3A FOXD1 FOXN2 FUBP3 FUCA1 GALNT12 GATAD2A GCFC2 GDF15 GDF5 GFPT1 GIPC1 GMFB GNA13 GNB4 GNPDA2 GNS GPD2 GPHN GPN3 GRB14 GSPT1 GSTCD GSTT1 GTF2I GULP1 H2AZ2 HAS2 HDAC9 HGSNAT HIGD1A HMGB2 HMGB3 HMMR HNRNPD HNRNPH3 HOXA1 HPS3 HPS5 HS2ST1 HSPBAP1 IFIT2 IFNAR1 IGF2BP3 IL17RC IL24 IL6R INIP INKA2 IQCE ITGB3 ITGBL1 ITPR2 JUN KBTBD7 KCNMA1 KDELR3 KDM1B KGD4 KHNYN KIAA0232 KIAA1549 KIF16B KIF5B KLF2 KLHDC3 KLHL42 KLHL8 KPNA1 KRT34 LATS2 LIFR LIN7C LOC100653049 LPIN1 LRCH2 LRRC58 LRRCC1 LRRFIP1 LTAP1 LYSET MAD2L1BP MAP3K8 MCM10 MCM3 MCM8 MED28 MED8 MEF2C MFSD8 MIB1 MLLT10 MLLT11 MMS22L MOB1A MRPL17 MRPL50 MRPL9 MRPS10 MRPS30 MTFR1 MTFR2 MTHFD2 MTMR14 MTNAP1 MXD1 MXD4 MYBL1 MYCBP NAP1L5 NEDD4 NEK6 NEK7 NEMP1 NFASC NIPSNAP2 NKIRAS1 NME5 NPIPB3 NR1H2 NSD3 NSUN6 NUCKS1 NUDT3 NUFIP1 NXPE3 OARD1 OGFRL1 OSBPL8 OSCP1 P3H4 PAPOLA PAQR3 PCGF3 PCLO PCNX4 PCTP PDE7A PDIA5 PDXDC1 PEDS1 PEDS1-UBE2V1 PELI1 PGRMC1 PHF20 PHLDA1 PHTF1 PHTF2 PICALM PID1 PIERCE1 PIK3CA PIK3R1 PITHD1 PLCB1 PLEKHA1 PLGLB1 PLGLB2 PMEPA1 POC1B POLD3 POLR1E POLR3GL PPIF PPP2R2A PPP6C PPTC7 PPY PRKCH PRPF38A PRRC2C PRRG1 PRUNE1 PSMA1 PSMB5 PTP4A1 PTPRD PTPRR PURB RAB1B RAB31 RAB7A RABIF RAD51B RADX RALGDS RAP2B RAPGEF2 RB1CC1 RBMX2 REEP5 RMND1 RNF111 RNF115 RPL28 RPL7L1 RPS10-NUDT3 RRM2B RWDD2B RXYLT1 SACK1D SCLT1 SEC24D SEL1L SELENON SEMA4B SERP1 SERPINA1 SERPINB8 SESN1 SFR1 SGMS2 SGO1 SGO2 SH2B3 SH3BP5L SH3GL2 SH3PXD2A SHQ1 SIK1 SKA1 SKA2 SKI SKP2 SLC17A5 SLC25A24 SLC26A2 SLC2A13 SLC31A1 SLC35F6 SLC39A7 SLC6A15 SLC7A6 SLF2 SLMAP SMAD2 SMAD5 SMS SNAPC1 SNU13 SNX12 SNX16 SNX4 SOHLH2 SOX15 SPACA3 SPARC SPATA2 SPIN1 SPOCK1 SPRED1 SPTBN1 SQSTM1 SRSF10 ST3GAL5 STAU1 STMN4 STRIP2 STYX SWAP70 SWSAP1 SYNGR2 SYVN1 TACR2 TAF5L TCEA3 TCF4 TDG TDRKH TENM2 TENT4B TFPI2 TGDS TGFBR2 THAP1 THAP10 THAP5 THOC3 TM2D3 TMBIM6 TMCC1 TMEM120A TMEM126B TMEM144 TMEM161B TMEM182 TMEM192 TMEM35A TMEM38B TMEM41A TMTC3 TMX3 TNFRSF10D TNFRSF21 TNFSF13B TNFSF9 TNRC6A TOMM7 TPM4 TRIM27 TRIM5 TRIM59 TRMT1L TTC17 TTC3 TTC39A TTF2 TXNIP UBA52 UBE2Q1 UBE2S UBE4B UBFD1 UEVLD USP1 USP13 VAMP7 VEZF1 VGF VGLL4 VPS29 VPS37A WARS1 WIPI2 WWC3 WWTR1 XDH XIAP XKR8 XRN1 YOD1 ZBTB47 ZBTB8A ZC3H11D ZC3H12C ZC3H6 ZCCHC3 ZEB1 ZFAND6 ZFYVE9 ZNF12 ZNF532 ZNF766

Column: 12935_2017_Article_459.nxml--Gene_symbol
Caption: Finally, we identified the key gene interactions between PHF**2**  The top 10 significantly expressed genes according to the degree size in signal-netPLCB1NRASPIK3CDPIK3CAPIK3R1HDAC4HDAC8CRKLRAB7AITGB3
Genes (10): CRKL HDAC4 HDAC8 ITGB3 NRAS PIK3CA PIK3CD PIK3R1 PLCB1 RAB7A

Column: 12935_2017_459_MOESM1_ESM.docx-0-Gene
Caption: method. The sequences of the primers used in PCRs are listed in Additional file **1**  Additional file 1. Primers used in real-time RT-PCR
Genes (10): AGPS BBOF1 BCAT1 CCL3 FBXO36 FEN1 GAPDH PHF20 SPARC TPM4
